Paper: PMC10771441
Source: Rummagene, which extracts columns of genes from supplementary tables. Genes are given as human symbols even where the study used another organism, and not in the table's order.

Column: 41598_2024_51376_MOESM1_ESM.docx-0-A2M
Caption: 800 genes was used. The complete gene list can be found in Supplemental Table **1**  Supplementary Information
Genes (72): IL21 LILRB2 OLR1 CEP55 FGF13 CSF1 HK2 CD3D GIMAP4 SREBF1 RSAD2 CTSW RIPK3 IL6 CD48 TP53 HLA-DQA2 SF3A1 SIGLEC5 PFKM NFATC2 PDCD1 IRF9 COL11A2 MYD88 BATF3 HSD11B1 NOD2 MKI67 MS4A2 FSTL3 EGR2 CD80 GPC4 ERBB2 WNT3A PKM TAPBP SELP FCER2 IL12RB2 IFNG CASP9 SMAP1 HDAC11 MAGEA12 BLK TWF1 TGFBR2 ARG1 DTX3L PTCD2 BTLA LAMA1 IFI27 KIF2C TNFRSF10C FAS RASAL1 MAPK10 ITGB2 CCR2 CXCL3 VEGFA DNAJC14 CCL4 PRKAA2 ANGPT2 TNFRSF8 CYBB TLR4 CDH5

Column: 41598_2024_51376_MOESM1_ESM.docx-0-ACVR1C
Caption: 800 genes was used. The complete gene list can be found in Supplemental Table **1**  Supplementary Information
Genes (70): BLM ISG15 FGF18 VEGFB TPI1 TWIST1 RASGRF1 OTOA MLANA IL6R HLA-A PRKACB HLA-DQB1 PDCD1LG2 CCL5 BAX CDK2 HDAC3 CSF1R PTEN IL21R ANGPTL4 EIF2AK2 PLA1A WNT4 CX3CL1 SIGLEC8 FUT4 NOS2 ERCC3 PGPEP1 ARG2 ITGB3 ERO1A RNLS IFNGR1 NANOG GPR160 CBLC IFI35 TNFRSF10D FASLG MS4A4A THBD IL15 CD84 CCR4 NFIL3 CD3E CD244 DAB2 SNAI1 KIR2DL3 SRP54 ICAM1 TAPBPL RUNX3 TNFRSF9 CD5 TLR5 LILRB4 STK11IP CES3 MARCO CXCL5 GIMAP6 DTX4 LAMB3 SERPINA1 COL17A1

Column: 41598_2024_51376_MOESM1_ESM.docx-0-ADAM12
Caption: 800 genes was used. The complete gene list can be found in Supplemental Table **1**  Supplementary Information
Genes (71): FYN PRKCA S100A12 VEGFC DDB2 ICAM2 IFI6 G6PD IL22RA1 SERPINB5 C1QA SIRPA ANLN ROBO4 CXCL6 ITGB8 FGF9 TPM1 TWIST2 IFNGR2 KIR3DL1 ITGA1 CSF2 CD247 IL16 PTGER4 DUSP1 CCL7 STAT1 RB1 CD58 LAMC2 BBC3 GPSM3 THBS1 CCL13 HDAC4 PDLIM7 CCR5 EIF2B4 COL4A5 CD86 HLA-DRA NOTCH1 TNFSF10 PLA2G2A CD3G ESR1 FBP1 PIAS4 HLA-B TBX21 PDGFA GLI1 IL7R TBC1D10B P2RY13 CDK4 TNFRSF11A CGAS CX3CR1 TLR7 NBN MAGEA4 MLH1 NFKB1 ARID1A CHUK SNCA MS4A6A WNT5A

Column: 41598_2024_51376_MOESM1_ESM.docx-0-ADGRE1
Caption: 800 genes was used. The complete gene list can be found in Supplemental Table **1**  Supplementary Information
Genes (71): PIK3CA CD8A BBS1 CXCL1 LCK STAT2 CCL14 MSH2 MAGEB2 CLEC14A ITGA2 NCAM1 CDK6 CD4 THY1 TNFRSF11B DEFB134 CD6 IFIH1 TYMP P4HA1 HLA-DRB1 EXO1 BMP2 FGFR1 IL24 LOXL2 GZMA S100A8 ICAM3 CCL8 GLS FCAR TBXAS1 IGF2R CD27 NOTCH2 HDAC5 C1QB MME TNFSF12 PLOD2 PRKX COL5A1 CSF2RB FZD8 PTGS2 IL17A APC RBL2 GUSB TLR8 TBP CXCL8 DUSP2 PDGFB ARNT2 ROCK1 KIR3DL2 ITPK1 SOCS1 SIRPB2 SERPINH1 CD14 VHL MELK WNT5B INHBA EIF4EBP1 HLA-C NFKB2

Column: 41598_2024_51376_MOESM1_ESM.docx-0-ADM
Caption: 800 genes was used. The complete gene list can be found in Supplemental Table **1**  Supplementary Information
Genes (72): TLR9 BCAT1 WNT7B TYMS ICAM5 JAG1 NCR1 DEPTOR ATF3 P4HA2 CDKN1A IFIT1 LDHA NFKBIA SFRP1 PMS2 FCGR1A APH1B PTPN11 LRRC32 CSF3 GZMB TNFSF13 MRPL19 EIF5AL1 STAT3 COL6A3 TFRC IHH PDGFRA MMP1 MSH6 S100A9 TNFRSF14 IL2RA CCL18 BNIP3 GLUD1 ITGA4 ROR2 PRLR CD274 IRF1 MAGEC1 CCNA1 CD163 CXCL10 CXCL9 VSIR C2 DUSP5 SLAMF7 PIK3CD SOX10 FZD9 TIA1 CD40 HDC RELA KIT IL18 TCF3 CLEC4E CD68 CD8B HLA-DRB5 HLA-DMA TRAF1 MET FLNB EZH2 NRAS

Column: 41598_2024_51376_MOESM1_ESM.docx-0-ADORA2A
Caption: 800 genes was used. The complete gene list can be found in Supplemental Table **1**  Supplementary Information
Genes (71): RORC ATM ITGA6 GZMH CCNB1 GAS1 FCGR2A PNOC MMP7 KLRB1 LTB PROM1 BNIP3L CD276 ELOB STAT4 TICAM1 GLUL MAGEC2 PALMD NT5E HLA-E SOX11 CSF3R C5 ICOS NRDE2 E2F1 DKK1 TRAT1 SFRP4 IL18R1 VTCN1 JAG2 API5 SAMD9 MFGE8 IFIT2 MTOR COMP COXFA4L2 TCL1A CXCR2 CXCL11 UBA7 PIK3CG TMEM140 TLK2 IKBKB CD69 CLEC5A F2RL1 RELB TNFRSF17 SLC11A1 FLT1 TNFSF13B CCL19 IL2RB HLA-DMB HELLS CD40LG PDGFRB LDHB NFKBIE BCL2 IRF2 CD19 PTPRC CD96 CDKN1C

Column: 41598_2024_51376_MOESM1_ESM.docx-0-AKT1
Caption: 800 genes was used. The complete gene list can be found in Supplemental Table **1**  Supplementary Information
Genes (72): STING1 ITGAE JAK1 ENO1 CCL2 MMP9 C5AR1 CST2 IRF3 TNFSF18 POLD1 NECTIN1 HLA-DOA FCGR2B SFXN1 TDO2 ICOSLG CXCR3 HERC6 IL1A PVR UBE2C BRCA1 MAML2 RELN SOX2 SAMSN1 FOSL1 GZMK IL2RG TIE1 KLRD1 MFNG IFIT3 OAS1 STC1 CD1C E2F3 TMUB2 PDK1 CCND1 FADD SLC16A1 LGALS9 PRR5 MUC1 BCL2L1 TREM1 GMIP CD44 PARP12 CPA3 APLNR IKBKG AXIN1 TNFRSF18 CXCL12 OAZ1 CDKN2A CDC20 LTBP1 PIK3R1 ZAP70 DLL1 GATA3 CD7 HLA-F WDR76 CD28 NGFR CLEC7A RPL23

Column: 41598_2024_51376_MOESM1_ESM.docx-0-ALDOA
Caption: 800 genes was used. The complete gene list can be found in Supplemental Table **1**  Supplementary Information
Genes (68): TNFSF4 UBE2T MAP3K12 OAS2 CCL20 BRCA2 DLL4 GZMM PDZK1IP1 GNG4 PPARG AXL CR1 IRF4 PARP4 CXCL13 PSMB10 BCL6B JAK2 HMGA1 MX1 REN CD300A SLC1A5 IL10 RPL7A CXCR4 FOXM1 EDN1 HES1 TNFRSF1A SBNO2 TREM2 CCND2 PIK3R2 WNT10A CDKN2B NID2 ITGAL ENTPD1 NECTIN2 SP1 ZC3H12A PVRIG IL32 CDC25C TGFB1 GBP1 LY9 UBB MGMT TIGIT TNF POLR2A IL1B LIF SGK1 SYK HLA-DOB APOE C7 ID4 CTAG1B FAM124B KLRK1 CD70 IFITM1 MMRN2

Column: 41598_2024_51376_MOESM1_ESM.docx-0-ALDOC
Caption: 800 genes was used. The complete gene list can be found in Supplemental Table **1**  Supplementary Information
Genes (69): RPS6KB1 CMKLR1 HEY1 HMGB1 IDO1 TNFAIP3 CXCR5 EOMES ITGAM SLC2A1 CD33 IL33 IL1R2 TAF3 TGFB2 IFITM2 CD2 CR2 APOL6 FCGRT CEACAM3 RAD50 PSMC4 EGF MIB1 CXCL14 PSMB5 CD74 PIK3R5 GNLY ZEB1 CCL21 LY96 NKG7 IRF5 MXI1 WNT11 CASP1 MAP3K5 SPIB BID CDH1 MRC1 HLA-DPA1 PARP9 SH2D1A IL10RA NEIL1 PPARGC1B ULBP2 SDC1 BRD3 OAS3 B2M PECAM1 TLR1 DNMT1 FOXP3 CCND3 TRIM21 TNFSF8 KRAS CTLA4 TNFRSF1B H2AX JAK3 RICTOR LILRA1 GBP2

Column: 41598_2024_51376_MOESM1_ESM.docx-0-ALK
Caption: 800 genes was used. The complete gene list can be found in Supplemental Table **1**  Supplementary Information
Genes (69): CDH11 NF1 HNF1A RIPK1 IL11 IL34 CD79A LYZ TAP1 IL1RN NLRC5 FPR1 IFNA1 TLR2 ZEB2 SPP1 FCN1 CNTFR CCNE1 RAD51 HAVCR2 IER3 KAT2B PC BRD4 AQP9 IRF7 PIM1 GOT1 SHC2 ITGAV FANCA MRE11 EPCAM PUM1 WNT2 EGFR HLA-DPB1 TNFAIP6 TNFRSF25 CEBPB BIRC3 LILRA3 CTNNB1 MICA HIF1A PRDM1 RPTOR LAG3 PF4 SLC7A5 GBP4 MYC PSMB8 CXCL16 BAD TNFSF9 CASP3 CXCR6 OASL CD207 CCL22 MAP3K7 VCAM1 CD36 TSLP SELE TGFB3 CRABP2

Column: 41598_2024_51376_MOESM1_ESM.docx-0-ANGPT1
Caption: 800 genes was used. The complete gene list can be found in Supplemental Table **1**  Supplementary Information
Genes (70): WNT2B TNFRSF10B IFI16 CXCL2 HK1 TNKS HRAS TLR3 TAP2 CASP8 FAP PCK2 IRF8 BRIP1 FCRL2 CD47 CTSS PSMB9 IFNAR1 TGFBR1 GOT2 CDH2 AREG BAMBI KDR GHR MYCT1 CCNO SDHA DIPK2B BIRC5 CD79B FPR3 LAIR1 OLFML2B PFKFB3 COL11A1 PIM2 NFAM1 IL11RA SPRY4 EGR1 MICB TNFRSF4 RRM2 CENPF ABCF1 VCAN HCK EPM2AIP1 CRTAM NLRP3 DPP4 PRF1 RIPK2 LILRA5 RAD51C MAGEA1 MS4A1 CD38 MAP3K8 SIGLEC1 SELL ITGAX CD209 SMAD5 IL2 IL4 HLA-DQA1 IFT70A
